Source: Rummagene, which extracts columns of genes from supplementary tables. Genes are given as human symbols even where the study used another organism, and not in the table's order.

Genes (13): ALKBH5, METTL3, WTAP, YTHDF1, IGF2BP1, METTL16, METTL14, NSUN2, NSUN5, YBX1, VIRMA, YTHDF2, FTO
Column: fcell-13-1686025.nxml-TABLE_1-Type

Genes (11): ALKBH5, METTL3, METTL14, METTL16, VIRMA, IGF2BP3, FTO, YTHDF1, YTHDF2, WTAP, MSI2
Column: fcell-13-1686025.nxml-TABLE_2-Relevant_medications

Paper: PMC12823939
